Gene lists read by software from the paper's tables and supplementary files (Rummagene). Names were converted to human gene symbols, whatever the organism studied; row order is not kept.

Genes (17): BAG6, C12orf57, C2, C3, C4A, C5, C6, C6orf47, C7, C9, CLIC1, GPANK1, H1-0, HMX1, PRB3, RLN2, USE1
Column: 41467_2024_49258_MOESM4_ESM.xlsx-Figure_S3-S6-Vial_1

Paper: PMC11178805
